Paper: PMC12175323 (part 1 of 2)
Source: Rummagene, which extracts columns of genes from supplementary tables. Genes are given as human symbols even where the study used another organism, and not in the table's order.

Column: 40001_2025_2752_MOESM2_ESM.xlsx-S8-NearestGene
Genes (353): SP140 ZFP36L1 MMEL1 AGO2 SMAD3 MED24 NICN1 RBM17 THADA STMN3 CREM JADE2 MTF1 TRMO STAB1 MAD1L1 RPH3A CIMAP1B ARL17B RGS1 SYNGR1 NEUROD2 NEGR1 WBP2NL LCE5A CD6 TNFRSF11B MTMR3 IL2RA PADI2 BLK DNMT3L ADCY3 TMEM258 IL36R TRPC4AP INHBC PLEKHM1 PLD4 ADD3 TLR3 FUT2 SLC25A17 ADAMTSL3 GATAD2A RIN3 STAT4 PLCL2 SLAMF6 STARD3 SLC4A10 TTC34 C9orf72 STAT6 LPP SFMBT2 PHF19 TRAF3 CD226 MRS2 ARL3 CDC14B GCKR BSN LRP4 SYN2 CYTH3 PPP1CC IQCH CADM1 ENTR1 ASCC2 TPO IL2 TMEM219 FMNL1 NALCN AFF3 TCF4 FOXE1 CAMK2G SATB2 SH2B3 SLC12A5 IRF5 CD40 PHTF1 ZMIZ1 CUX2 CD247 SDCCAG8 VRK2 SEMA3F LAMB1 NOD2 EXTL2 PBX4 ITGAM ACVR1B ICOS HINT1 MYH7B FADS2 VAV3 RAD51B RPS26 GGNBP2 EVI5 NRSN1 ZNF782 WDR36 BAK1 SCAF1 FURIN PGM1 RSBN1 ATXN2 ZSCAN29 EEFSEC MPV17L2 APEH ITPK1 MANBA HECTD4 SLC9B2 FAM167A TBL1XR1 SNX17 CHADL SPG7 IFNGR2 EMSY NCOA5 TNIP1 B4GALNT1 MICOS10-NBL1 FOXP1 TCHH CLPSL2 AAGAB SPPL3 RNF123 TMEM212 PPM1F ESYT2 DHRS11 KIF5A INPP5B CACNA1S OLFML3 IL23R MAPK1 CHMP1A GALK1 PTPN22 TNFRSF14 HLF IL6R CTRB1 CCDC88B CCL21 SIK2 RASGRP1 PLCL1 PDE8B CAPZB NDFIP1 EFNA5 TSLP UNC13A RERE PAX5 MAPT SLC17A4 UBASH3A ZNF423 S1PR5 RPL5 NCAN R3HDM2 TNPO3 CHRNA3 RORA SRPK1 PPP1R1B NT5C2 ITGAX ALDH2 ETV7 NAB1 SORCS3 RUNX1 HIVEP2 WDFY4 TMEM232 SLC7A10 PSMB7 UNC13D TRIM14 TSNARE1 IL7R ITGB8 SH3BP2 ORMDL3 PPTC7 TYK2 SYT6 MAMSTR D2HGDH UBE4A PNPLA1 NEK1 SPATS2L ZNF592 TH CENPU DGKZ LRFN5 MAGI3 PTPRF ANTXR2 NEK6 DENND1B NCKIPSD SF3B1 ATG16L1 ACAD10 PTPRC NGEF PTPRK CFDP1 P4HA2 BLTP1 SPMIP2 SLC9A2 DAGLA ZMAT5 SLC39A8 CD3G SLC44A2 MEF2C ERMP1 PUS10 IRF3 FES MMD2 AMBRA1 RIPOR2 STAT3 BACH2 SEMA6D COG6 CARD9 BRD7 COMMD1 BANK1 G2E3 CTSH RGS6 FCGR2A INS-IGF2 LACC1 ARID5B ZNF324B ZC3H7B TNFSF4 RBX1 MPHOSPH9 CAMSAP2 AREL1 LBH NAGA SKAP2 CD28 CELSR3 SEC11A SLC22A5 CLEC16A BAZ2A TRMT61A CENPW IKZF3 SPRED2 ASH1L SLC9A8 SANBR PSMD3 CTLA4 C1QTNF6 LRP1 SGF29 SBK1 IFIH1 EXOC4 HTT DCC ELAVL2 BTN3A3 IKZF4 CARMIL1 IRF4 SNORC ERBB3 BRAP RPS19BP1 FBXL18 KPNA2 IL18RAP FOXP2 SLC1A5 MUC5AC RNF111 KANSL1 PADI4 PTPN2 KIF21B IL21 LHFPL2 IL33 ANKRD55 RBM6 RETNLB QPCT MOB3B GSDMB CRHR1 ZSCAN9 ATP5MG ZNF365 SLC29A4 SLC28A1 NR1D1 GRM5 MACROD2 GLB1L2 PPIL4 FCRL3 PPM1J CACNA1C TSHR MAPK3 SUOX C2orf15 NRG1 FAM193A GLIS3 CREB3L1 SOX7 INSR CCS SLAMF9 IP6K2 DRD2

Column: 40001_2025_2752_MOESM2_ESM.xlsx-S9-GENE
Genes (803): NMB TRAIP PLCB3 SEC11A FRYL C16orf86 C1orf216 SPEM2 HSPH1 TPRA1 ALPK3 MARK2 PRIM1 MARK3 PCDHA11 VPS29 TRIM38 OVOL1 CELSR3 BANK1 SLC39A1 SPCS1 FUT2 RPS6KB1 HLA-F MANBA BCL2L12 OS9 CENPA TNFRSF14 RAB2A QARS1 TMCO6 C1orf122 GSDMB SHISA9 PPIL4 PADI4 PTBP2 MAIP1 ZBTB37 CREM MICB LRRC56 PCDHA9 NAA25 IRF5 MYH7B RAB5B KIF3A ARIH2 CDK2 PEA15 STAB1 CHMP1A GPX1 PACS1 RIC1 TSPAN31 IFNK LIMA1 HAPLN4 YY1AP1 NT5DC2 NICN1 CKAP5 BCL6 TP53BP1 XPNPEP1 IL18R1 PUSL1 CCDC71 PRMT1 SAG PDE4A VAV3 CCS ZFYVE21 PLA2G15 ATG4D STAG3 BACH2 FADS2 CACNA1C ITGAM TUBD1 SORCS3 NPIPB8 STAT6 CD226 RERE TSNARE1 USP19 C2orf69 ICAM3 ATXN2L CFB PSKH1 ESAM AGPAT1 RBM4B SPTBN2 C17orf58 TCAP CCL21 RPRD2 YLPM1 RPH3A ALDOA IL2RB MTF1 KRT222 GART IFNGR2 PLEKHM1 NFKBIE ITPR3 HCN3 NDUFA13 MTMR3 RBM17 TTC12 ZFP36L1 MFAP2 TLR10 MON1A RNASET2 TBC1D15 IMPDH2 CCNI2 TG REEP2 PPP4C S1PR5 KCTD13 TAL1 KPNB1 C12orf76 KIF5A PCDHAC1 FDPS CUX2 ITIH4 GLT8D1 PRKAR2A RAVER1 TMEM219 FOXP2 VPS45 WBP2 SMARCE1 TRMT10C FBXL20 CHRM4 ICA1L TNFAIP3 PINX1 OTUD3 CLCN3 MPHOSPH9 TNIP1 PARD6A FEN1 PMPCA DCDC2 PCDHA2 KDM4B UQCC5 STAT1 RBM14-RBM4 TH PHTF1 CAMSAP2 ASCC2 CAPZB CLEC16A CCR6 ASPHD1 CEP43 TLCD3B SPATA2L TBC1D5 NDUFA6 MTRFR CCDC122 ZNF592 IL36R MED24 MMEL1 ANTXR2 HEXIM2 INS-IGF2 BRD7 ZSCAN29 ACSS2 IKZF4 RILPL2 CENPM NCOA5 DLD MSRA PTPN11 HSPA9 BAG5 MAPT COG6 UQCC2 SPATS2L QRICH1 SLC1A5 MLXIP IP6K2 PPP1CC RTKN2 NGEF GLIS3 NACA TBKBP1 FTCDNL1 HARS2 NOD2 BAD INPP5B CTRB1 SGIP1 ANKRD13A CYLD GABBR2 ST3GAL3 ZNF460 ZEB2 CUL2 DIPK1A KMT2A ADK ITGAX IQCH PCDHA1 CSF3 CARD9 FDX2 GALK1 DPH5 MYBPC3 PTGES3 ZAP70 SLC12A4 XKR6 TPO TIE1 PRKCA ZNF652 ATG13 ATG16L1 LOC400499 TRIM47 STXBP3 LRRC37A2 INO80E PBX4 BOLL AHNAK2 ARL17A STAC3 DRG1 RPS6KA4 SERF2 PDE8B RETNLB ADCY3 TM6SF2 EXOC4 DNMT3L DLST MFHAS1 TCF4 SPMIP7 MST1R INPP4B ICOS ILF3 RHOA KMT2D SPPL2C ADAD1 SEMA3F ACVR1B CDK2AP1 IZUMO1 ELAVL2 UBASH3A EFCAB5 C3orf62 TRPC4AP ALDH2 MIEN1 UTP18 IGF2 TMEM71 DOT1L CDH8 SNAPC4 GATA3 DPEP2 MAU2 HIPK1 ZKSCAN3 ADAMTSL3 IL2RA KPNA2 ZKSCAN8 HSPD1 PCDHA6 BCL10 LTA ATP2A2 ZSCAN9 MAMSTR MOB4 BRAP SMDT1 MICOS10 CKB TBX6 PRKD3 ARHGEF25 RFTN2 INS IL33R INAVA MKRN2 CUTA DENND4B PVRIG ASH1L CRYZL1 PBRM1 AGO2 DAG1 PTPN2 DGKZ SPRED2 QNG1 ELOC YJEFN3 CREB3L4 PSMB4 PPP1R13B TSNAXIP1 MAPKAPK5 HSPA6 TGM7 INPP5E ANKK1 DOC2A RAB5C NAB1 ATP5MG DUSP6 NR5A1 PCDHA3 PCDHA12 LRFN4 TRMO CNPY4 PPP1R1B GSS IER5L NSD3 FAM177A1 OGFOD2 ATP13A2 PSMB7 KIT BLK HRAS THRA ZPBP2 ZNF165 CAPSL FOXP1 PCDHA7 AMBRA1 IP6K3 ZNF664 ZC3H7B SH2B3 APEH SPPL3 ERI1 WNT3 SHMT2 ACAD10 HSPE1 TBC1D2 GPN3 SH2D2A AP5B1 MACIR ITPKA EGR1 TLR1 G2E3 PPP1R16B ANP32B C1QTNF6 UBE2L3 MKRN2OS KLRG1 ZSCAN2 RTEL1 PLCL2 MDH1 WDFY4 HNRNPK H3-3B IL21 MAPK14 EGR2 ERBB3 IRF1 STMN3 AP3B2 PCDHA4 IL6R SIK2 NSF CILP2 GLI1 RAD51B FCRL1 NR6A1 SANBR PNMT SEPTIN3 STAT3 TRAF3 CDHR5 SYT6 RSBN1 IL33 AARS2 NEK4 HFE MYRF TTC34 COQ10B SMAD3 LPP APH1A GNL3 TSLP EMSY RANGAP1 FNIP2 TUFM ATXN2 MSTO1 ITIH1 DDX6 CDHR4 EIF4ENIF1 PRDX5 PHF1 IHO1 SCAF1 P4HA2 PHRF1 SH2B1 SSH2 PRXL2B THBS3 AGO1 PTPA RBM4 CTDSP2 FES UNK TOMM22 CTSW TMEM106B ITPK1 MIER1 ETV7 DONSON FAM216A GMPPB CENPT SERPINC1 IL1R1 STIMATE-MUSTN1 FBXL18 CCDC92 ZSCAN12 DPEP1 ETF1 SLC22A5 SELENOH ESYT1 GAL3ST3 RNF123 IL23R C2 CACNA1I SEMA6D RBM6 FAM167A EBF1 PRR5L RPL5 LNPEP LCAT ENTR1 RBM26 ARID5B TSBP1 IFT81 FCRL2 CDK12 IK INHBE TUBGCP4 TCF19 WDPCP DPYD CRAT HERC4 UBA7 DCLRE1B PROX2 AMT AVIL UGT3A1 CAMK2G RBM5 UBTF SUFU TCTA PKLR RPL6 RASIP1 YRDC TMEM50B ARL6IP4 BSN TRIM14 STH ACTR1A KCNJ13 AMIGO3 SLC4A10 IL7R GPR137 WBP2NL CRACDL AGO3 AGO4 BPTF NPEPPS MAPK3 CENPW OLFML3 PTPRC RNF38 SLC4A9 CLN3 PSMB10 WDR73 NUPR1 MANEAL MAPDA PLAU SON GAPVD1 FUT1 PRKD2 SULT1A2 DENND1A SF3B1 WDR12 UBASH3B CADM1 EXTL2 TMEM52 SEPTIN8 KIF21B GMEB2 CIMIP7 XRCC3 PCDHA13 CEP128 PCDHA8 TPD52L3 PPIL3 NEK6 MAP1A INSYN2B UBE4A CDC37 PRCC NPRL2 TRMT61A ORMDL3 EYS IL18RAP PITPNM2 CAMKV ARHGAP1 TCTN1 HSPE1-MOB4 BAG4 IRF3 ZMAT5 TNP2 HTT WDR36 KDM4A SLC26A6 AIRE USP4 HORMAD2 CD247 ALAS1 ZCCHC7 CORO1A SP140 ERBB2 PLCL1 ALDH8A1 RMI2 GATAD2B CHRNA3 ANKRD44 ERP29 ZNF365 SLC25A20 SCFD1 CORO2A AP4B1 JADE2 NR1D1 DNLZ PLEKHO1 EEFSEC EDC4 ARL17B MAD1L1 ABCB9 SLC66A1 CSK STIMATE FURIN SLC9B1 FOXE1 CARF IP6K1 TCF20 TNPO3 TMEM116 RASGRP1 NBEAL1 DRD2 NAB2 PRKCQ DPP4 TAOK2 TYW5 TSSK6 AAGAB GATAD2A BLTP1 TIMP4 HLF TRAF1 NCBP1 SFMBT1 INSR NAGA MOB3B NEUROD2 PPTC7 EFL1 PADI2 IL4 OLFML2A CLIP1 CALML6 SLC44A2 SLC39A13 FGF21 RFT1 GDPD3 IL2 HARBI1 NUCB2 ESRP2 RPL3 CD28 PHETA2 DEXI YAF2 ERMP1 SLAMF7 MUSTN1 CCDC88B TGOLN2 RP1L1 FAM193A AKR7A2 RANBP10 CYP2D6 TSFM NDFIP1 SWT1 ZNF408 UBE2G1 PCDHA10 F2 GSDMA ZSCAN23 REV1 DLL4 GNB1 PGAP3 RPS26 SFXN2 AHI1 APOBR WDR6 SPIB CD40 M6PR PLD4 MSANTD1 COA8 HIVEP2 PSMD3 VRK2 ITIH3 TBL1XR1 SREBF2 SKAP2 PHETA1 PTPRF UBE2M MST1 GFOD2 FADS1 ATP5F1B NKAPL MAGI3 PHLDB1 TMEM258 TYK2 ARHGAP27 SPI1 SLC45A1 CRHR1 C9orf72 FAM227A SUGP1 DEMA1 PUS10 TNIP2 STAT4 KANSL1 SNX20 IL17REL GNAT1 PDLIM4 MED1 TMEM89 BCL2L15 SOX7 SUOX SESN1 LRRC3C KMT5A MEF2C PLLP NTRK1 CLSPN GVQW3 NCKIPSD GPS2 THADA SLTM SHPK NUTF2 PPM1F SYNGAP1 KLHDC8B GGT7 MAPK1 TRIM65 CFTR CD3G PCDHA5 ITGB8 PTPN22 ICAM5 C1orf141 LRP4

Column: 40001_2025_2752_MOESM2_ESM.xlsx-S9-SYMBOL
Genes (803): MTRFR RPS6KB1 IK EGR1 RSBN1 TM6SF2 CUX2 BAG4 TLR10 CALML6 SUOX SPMIP7 NACA SPATA2L MDH1 NSF WDR73 ERP29 PCDHA11 ANKRD13A ST3GAL3 SPTBN2 PCDHA10 SH2B1 MTMR3 OGFOD2 GAL3ST3 ATG13 SAG PDE8B MAU2 FUT2 C3orf62 SMAD3 ESYT1 AGO3 PHF1 ATXN2L PCDHA1 TNIP1 ZNF460 ALDH8A1 SNX20 TMEM116 PCDHA4 GDPD3 ZFP36L1 SPCS1 EIF4ENIF1 AMIGO3 ZSCAN9 PCDHA7 ITGAM MAP1A NEUROD2 CDH8 KIF5A CDC37 REEP2 TRMO EMSY MPHOSPH9 SFMBT1 KANSL1 CDHR5 DONSON GGNBP2 ZNF652 FDX2 PCDHAC1 GSDMB DPEP1 TRAF1 FNIP2 WDFY4 TBKBP1 SPPL3 IP6K2 RANGAP1 IKZF4 DAG1 PLAU IL4 IP6K3 MKRN2 TTC12 BRD7 MAPK3 GSS CCDC71 ATG16L1 ATP5F1B ZMAT5 NMB PCDHA8 MICB INS PTPN2 RBM4 UGT3A1 TGM7 RPL3 F2 FAM193A PLD4 C1orf216 DENND1A PHRF1 CUL2 SPATS2L ANKK1 CYP2D6 ALDH2 INAVA PVRIG CLSPN WDR36 KMT2A AGO1 ZNF592 H3-3B MIER1 ICAM3 LRRC37A2 KMT5A GABBR2 PLEKHM1 DIPK1A PPP1R16B PRR5L HTT ERBB2 CTRB1 NUTF2 GATAD2A RPRD2 NAA25 CDK2AP1 RBM5 WNT3 PBX4 FBXL18 MKRN2OS DCDC2 LCAT HEXIM2 XKR6 PLA2G15 ADAMTSL3 VAV3 C9orf72 NAB1 BPTF MST1R COQ10B STAT3 CAMKV HNRNPK PINX1 ARL17B ICAM5 PTGES3 HSPE1-MOB4 FOXP1 IL18R1 ATXN2 PMPCA DLL4 SEMA3F GLT8D1 NDFIP1 CLN3 SLC22A5 MMEL1 MFAP2 SIK2 CARD9 ATP5MG ACTR1A GNAT1 MED1 IFNGR2 PTPA HRAS TRMT10C CAMK2G ACAD10 UQCC5 FCRL2 STAB1 PSMB7 RASIP1 RPL5 INPP4B MED24 PUS10 TSFM SNAPC4 PPP1R1B DPP4 OVOL1 SCO2 FES AKR7A2 OLFML3 FAM216A IRF1 AHNAK2 PLCB3 XPNPEP1 SLC9B1 MAD1L1 CCS MYH7B ARL6IP4 HORMAD2 C1orf141 KLHDC8B GLI1 SPI1 S1PR5 RERE CD226 SLC44A2 PTPN11 ARHGEF25 PGAP3 ALAS1 BANK1 BAG5 FRYL C2 TIE1 HLF IQCH GATAD2B KLRG1 OTUD3 JADE2 APH1A SESN1 ENTR1 AP4B1 TRPC4AP TH TCF19 MAPK1 DLD ZSCAN29 ATP13A2 TCTN1 STAT4 AAGAB TSLP ZC3H7B CFB PBRM1 PPP4C PRKD3 TP53BP1 SLC4A10 SKAP2 RNF38 TBC1D15 YAF2 CORO2A TUFM ACVR1B PSMB4 BRAP SPEM2 FTCDNL1 RAB5B FCRL1 NUPR1 RPS26 CCL21 TAL1 CENPM UNK ZNHIT3 DEXI DRG1 DOC2A COG6 VPS29 TCAP TAOK2 GPS2 SELENOH ITPR3 ZNF408 LRRC3C SEC11A MAMSTR CKAP5 FOXE1 MANBA CSK ESRP2 ANP32B NR6A1 GFOD2 DHRS11 TIMP4 IL2RA LIMA1 CACNA1C IL18RAP CENPT PSMD3 SFXN2 RBM6 ADCY3 UBE2G1 SLC4A9 PCDHA3 TNP2 ZKSCAN8 CHRM4 C1QTNF6 NKAPL MYO19 IRF5 KRT222 AGPAT1 HARS2 PDE4A C12orf76 MANEAL THADA TSBP1 ZCCHC7 NICN1 LNPEP KIF3A IER5L PRXL2B SERF2 CHRNA3 AP3B2 TCF4 RPH3A ITPK1 TCF20 CTDSP2 RPS6KA4 UTP18 GMEB2 TRIM38 PADI2 YLPM1 TMEM219 CSF3 SON SLC39A1 SHPK NTRK1 LRP4 CLIP1 GPR137 KPNA2 IL33R ITGAX DLST CFTR TMEM106B CRHR1 THBS3 SPIB RBM26 HSPH1 TSNARE1 TUBGCP4 CDK12 UBE4A ARHGAP1 FDPS SLC26A6 ATG4D KIF21B ZFYVE21 MARK3 RNASET2 MSANTD1 BOLL AGO4 UBE2L3 PADI4 INSYN2B CKB KIT RBM4B VRK2 RMI2 C1orf122 SLC66A1 COA8 SLC1A5 AP5B1 ACSS2 AHI1 SSH2 NGEF ITPKA PCDHA5 HSPD1 SPRED2 RNF123 GALK1 ARHGAP27 OS9 TLR1 WDR12 SEMA6D PTPRC GMPPB NR1D1 TTC34 MSRA NSD3 IHO1 HSPA9 IL2RB TRIM65 PHETA1 MICOS10-NBL1 TMCO6 MAPDA TSNAXIP1 SLC12A4 CREM BACH2 HCN3 STIMATE-MUSTN1 CNPY4 CACNA1I NEK6 PEA15 SLC35E2B M6PR UBA7 P4HA2 SGIP1 ETF1 PPTC7 RBM14-RBM4 BCL2L15 SCAF1 IMPDH2 ZAP70 CD28 REV1 ASH1L YRDC ALDOA ITIH3 PHTF1 NEK4 MIEN1 MTF1 SHMT2 HSPE1 ZPBP2 MUSTN1 FUT1 OLFML2A IL6R PUSL1 NPIPB8 CCNI2 APOBR UBASH3B DEMA1 RETNLB PTBP2 NOD2 MEF2C FADS1 DRD2 SANBR ITGB8 FOXP2 CEP128 DENND4B IFNK C2orf69 SULT1A2 SERPINC1 SPPL2C ZEB2 PPIL3 TMEM50B IGF2 WDPCP INPP5B TNFRSF14 TLCD3B INHBE UBE2M STH PLEKHO1 RPL6 CENPW RAB2A ESAM NBEAL1 NDUFA6 KPNB1 TMEM258 IZUMO1 WBP2NL TNFAIP3 CCDC92 CD3G PROX2 MON1A NT5DC2 RANBP10 ELAVL2 ATP2A2 IL7R SUGP1 PCDHA13 FAM227A PACS1 FADS2 LRRC56 GSDMA TBC1D2 KCNJ13 TNIP2 TBL1XR1 BLK CILP2 TRAIP SYNGAP1 PNMT SH2D2A STMN3 LTA FEN1 RAVER1 MARK2 SP140 STAT1 TGOLN2 RFT1 ANTXR2 UQCC2 SF3B1 PRKAR2A ARIH2 NR5A1 ZKSCAN3 RP1L1 DUSP6 XRCC3 TRAF3 ABCB9 RIC1 PRKD2 ZNF165 TMEM89 HIVEP2 AARS2 IL36R ADAD1 HIPK1 DNMT3L IRF3 CEP43 EEFSEC ZNF365 TBX6 ASPHD1 ORMDL3 KMT2D DPH5 DPYD PTPRF MAPKAPK5 TRIM14 ZNF664 PSKH1 QNG1 TBC1D5 CCR6 MFHAS1 TRMT61A FGF21 SUFU ZSCAN23 ICOS C17orf58 INS-IGF2 UBTF SYT6 PPP1CC ERMP1 TCTA EXOC4 STIMATE HERC4 CCDC88B TMEM71 TOMM22 BAD PLLP GATA3 MYBPC3 RBM17 NCBP1 KCTD13 PHLDB1 YJEFN3 CRAT APEH TYW5 CIMIP7 SLC39A13 SCFD1 IP6K1 BSN TPO PKLR CLEC16A RTEL1 STAT6 KDM4B ERI1 INSR ARL17A CCDC122 IL23R IL17REL TUBD1 SHISA9 CAMSAP2 PCDHA9 NPEPPS IL33 PITPNM2 MAGI3 NAB2 MACIR EGR2 GLIS3 RTKN2 RFTN2 RILPL2 MLXIP THRA ILF3 BCL10 PCDHA2 NDUFA13 FURIN SREBF2 ADK MICOS10 PPM1F INPP5E AMT CORO1A SOX7 CARF PHETA2 IFT81 AMBRA1 GAPVD1 DCLRE1B ETV7 SLTM FAM167A CDHR4 TG AIRE CUTA STAC3 IL21 PRKCQ UBASH3A GNB1 IL2 PDLIM4 GPX1 ICA1L STAG3 RAB5C GPN3 CREB3L4 RASGRP1 CDK2 HLA-F TRIM47 NCKIPSD BCL6 MOB4 EFCAB5 BLTP1 RHOA SLAMF7 GGT7 FBXL20 CAPSL DPEP2 PRCC MAPT PLCL1 DNLZ LPP DOT1L PARD6A CD40 NCOA5 PCDHA6 KDM4A CADM1 SLC25A20 STXBP3 NPRL2 MOB3B AVIL MYRF USP4 WDR6 NUCB2 CRACDL CENPA INO80E HARBI1 ERBB3 ELOC HFE EYS CYLD SMDT1 EDC4 CAPZB HAPLN4 SMARCE1 ITIH1 MST1 TMEM52 TSPAN31 DGKZ C16orf86 CD247 PRKCA NAGA PPP1R13B TPD52L3 WBP2 SLC45A1 CTSW PCDHA12 VPS45 G2E3 HSPA6 ZSCAN2 DDX6 PLCL2 BCL2L12 PSMB10 ASCC2 SH2B3 PPIL4 GART ZSCAN12 USP19 CLCN3 CELSR3 ITIH4 AGO2 RAD51B YY1AP1 CHMP1A QRICH1 NFKBIE PRIM1 TSSK6 MSTO1 SWT1 PRDX5 TPRA1 IL1R1 CRYZL1 FAM177A1 TYK2 LRFN4 PTPN22 EXTL2 ANKRD44 PRMT1 ZBTB37 MAPK14 GNL3 TNPO3 ALPK3 SORCS3 ARID5B EBF1

Column: 40001_2025_2752_MOESM2_ESM.xlsx-S10-ENSGID
Genes (966): CYP1B1 IL7R TOX HPGD CA2 CHPF TAC1 NR4A2 PCDHGB2 GNB1 TNC NDNF PMP22 STAT3 MYOM2 PSTPIP2 IRX5 PRKCH GRIK3 DNASE1L3 HNRNPL CXCL14 FBN2 H1-10 SPTB RBMS1 RND3 MAZ MSR1 ZSWIM6 CYFIP2 PCDHGA10 MGLL COL1A2 NAP1L1 NMNAT2 HILPDA SKIL SLC6A13 CCK CSF2RB ADARB2 TMEM54 EOMES GAPDH NDRG1 PRG4 IL1R2 CISH GRID2 GNAS DOCK5 NTM NMNAT3 TRAF1 HNRNPH1 HDC RRAD ATP10B PCDHGA1 NFIX LPAR1 SVIL CADM1 PLCL2 CD6 LRRTM3 MAML3 ZFHX4 BDNF CXCL12 NFKBID OTOGL TPT1 HMOX1 ADRA1A JAK1 PFKFB3 APOD LSAMP IVNS1ABP PHOSPHO1 ZBTB16 LRRC7 DTL CCN4 RTN4 LMO4 PARP14 C16orf89 TCL1B PDE4B ADCY2 BIRC3 PGF CD38 PLCE1 RIT2 AKR1B1 IL4I1 CSF1 ARID5A EGR1 BAG3 HECW2 TBC1D4 IGFBP2 HSD11B2 ITPR1 FOXO1 CCDC88A RBP7 KANSL1 DDIT4 IL33 EEF1A1 GUCY1A1 CDK6 NRG1 GAS6 RCAN1 MYH11 PCDHGA4 BCL7A ZMAT4 ELF3 MACROD2 MICOS13 SLC44A1 DHRS9 IER2 CD70 ACKR5 ZIC1 ISM1 GDNF PBX1 FRMD6 CAMK1D CA1 TMEM51 SLA IKZF1 SELENBP1 GASK1B NUPR1 NR4A3 ID3 IFIT1B CYP2F1 NRCAM COL2A1 NRGN TPGS1 MCL1 NRXN3 TGM2 ADTRP NFIB GNG4 VCAN CACNA1C ENOX1 RIPK2 GEM COL6A3 RNF220 HS6ST3 BHLHE40 KRAS TLL1 CLU KCNQ5 IFITM2 CDC6 H2AZ1 NTRK3 CYBA CD79B MPPED2 ELAVL4 CDA UPB1 SGCZ PPP1R14A CDH13 ACTG1 CD3E NFIA PDE4C COL18A1 LMO2 PTPN22 PCDHGC3 ERBIN NCAM2 CD86 NRP2 CDH8 MSI2 CD72 RPL41 CCR2 IRF1 ASS1 ATP8A1 BATF RTKN2 CD200 NGFR MAGI2 ADAMTSL1 GPM6A HBQ1 FCRLA BBC3 RPRM CCND2 ASAP1 PCSK7 GFI1B SHANK3 TGFBR2 PAX6 TBL1XR1 H2AC6 HK2 GPC6 SMPDL3B KCNN4 ROBO1 ELAPOR1 IL18R1 JAML LHX9 LPL MAF ADORA2A LGALS3 GSN SKAP1 IL23R CYTL1 BCL6 SLC8A1 HLX SERPINH1 MEF2C TCF19 CLIC6 THEMIS SPHKAP CKB ITLN1 LGMN GDPD3 THBD HIVEP3 FTH1 CTSW RCSD1 PTGIS RUNX2 AQP9 PCDHGA9 IRF8 VNN1 NKAIN3 PIP4K2A AHI1 CCR1 CCR7 FYB1 PROCR MMP9 KRTCAP2 DMBT1 FHOD3 GNG2 VEGFA GFPT2 KCNT2 SATB2 KLF2 ZEB2 CLEC1A PDE8B ANXA1 POSTN SATB1 PTN PHACTR1 IL4R ANGPT1 ARHGAP15 NDRG2 NDUFB8 HSPA6 TMEM163 SHISA9 HSPH1 KLF10 CD180 TNFSF11 TRIM14 IRX3 PALMD TNFSF10 NFKB1 AFF3 NRXN1 PCSK6 MDK DPYSL2 SPOCK3 SLAMF7 FN1 JUN IKZF3 TCIM DLGAP2 SOCS2 HDAC9 PCDH7 ANKS1B PTPRC MAFF MEIS1 FCRL2 TENT5C CXXC5 COL14A1 NFKBIA SEMA6D HRK CSTA DAPP1 ZBTB32 H1-5 SRGAP1 TAF10 MAL IL1R1 FCRL1 S100A11 HBEGF CD247 COL15A1 FNDC1 RIMS1 ENTPD1 KEL CD36 ASIC2 CSF2 IL2 CDH23 LEF1 PSMA1 TGFB3 NFKBIZ MICAL2 FCGR3A GUCY1A2 PLXDC2 CHST1 SERPINE2 C11orf87 SH2D1B CD3D MS4A1 PPARG GATA2 TIGIT AKAP12 CALY FABP1 IL32 PPFIA2 HSP90AB1 ALOX5 IGFBP6 KLRC1 CXCL9 PCDHGA8 ETV6 FAM13A ATXN1 TCN2 RUNX3 ACTN2 SYNPR H4C3 RPL15 GRIN2B LYN CXCR5 GRM5 PDLIM3 SDK1 IER5 OPCML PLEK H1-0 PCDHGB3 SSBP2 ETS1 PPP3CA ERBB4 GATA3 SMPD3 B4GALT1 TSPAN8 PDGFRB SIK3 IGFBP7 CD47 S1PR5 PCDHGB7 DUSP6 NPR3 COL1A1 PLLP TENM3 NTRK2 TNFAIP8 C1orf56 PLCL1 CHRM2 PCDHGA7 NSG1 CDKN2A FCRL5 SLC16A3 ITGA1 FBXO5 LAG3 SLC7A2 HIC1 EYA2 KCNQ3 H1-2 IL6R UBASH3B TMEM176A PRICKLE2 CCR6 PCDHGA3 HIVEP2 ATP1A2 LMNA H1-3 TLR10 ACSM3 NTN1 EFNA1 PTPRM TM4SF18 CH25H ICA1 TCF7L2 SOCS1 PKIB MYO16 GLUL KLF6 NTNG1 EDNRB NR3C1 SPATS2L DCLK1 ESCO2 TXK CD22 ITGAM PPP1R16B ZNF521 ZFP36L1 MAFB IL2RA SPAG6 SNCA SYNPO2 PCDHGA11 VAV3 KCNK2 NIBAN1 LRP1B PCDHGA5 PERP CELF2 BCL11B USP10 CD28 SPIB TAFA2 PHGDH CD248 ZFHX3 OXR1 STAB2 FNDC4 SEMA3C CCL19 CDCA7 CFTR FAM162B SLC24A2 ROBO2 CYP3A5 WIPF3 GABRA6 GSDME FRMD4B BASP1 NR2F1 PCDHGA12 ITPKB GLIS3 PCDHGB4 GZMK CSRP2 NT5E LAMA4 ARPP21 S100A10 RPS14 MT3 SLIT2 KITLG TIAM1 FCGR2B FOXP1 FKBP1A POU6F2 LAMB1 RGS12 INPP4B JAG1 EGR2 PKHD1L1 LYPD2 SAMD3 HBG2 IRX2 ST8SIA4 SGCD NUP214 GPR65 RORA XCL1 LTC4S H1-1 PPP2R2B MACF1 CYGB IQGAP2 COL5A2 CRACD OASL UNC5C MAPT THBS4 ID4 LINGO2 GPR183 ANKRD55 PTMS PTPRD MARCHF1 CD84 RNASET2 PDE1A CDH11 EYA1 PLEKHA1 GNG11 TCF4 ELAVL2 FURIN LYVE1 DAB1 DCC LBH PTGS2 ANK3 LGR5 NKD1 FAM107B PRKCB FOXP2 MMP16 RSPO3 TRPS1 TREM1 LIMD2 H2BC21 MFSD2A LY86 CXCL6 RPS8 PSAT1 FLI1 GRM8 GABRB1 RGS1 BTG2 CD2 CPM ADGRL3 SLC12A2 ABCB4 HIPK1 TSHZ2 PLTP HAS2 MAN1A1 CDH10 CADM2 SFRP2 DPP4 PASK TOX2 GLI3 CCND3 CAMK4 EGR3 SPARC AP3M2 CD44 GMPR RFC1 BANK1 PREX1 CYTIP CCL21 ICOS ADK VSNL1 PLAUR PRDM1 IL6 STMN1 TIMP3 INSR IFIT3 GAD1 EFNA5 RAB17 DUSP2 ANP32B EHD3 RABGAP1L PCDHGB6 NSG2 TRAT1 LPP SIX1 RPL28 PBX3 NFKBIB PF4V1 IGLL1 SOX6 SCGB3A1 SPTBN1 DUSP5 BCL2 TPD52L1 VIM ID1 TMTC2 SULF2 KCNG4 PNISR CSGALNACT1 TMEFF2 RTN1 SWAP70 MYO1G BACH2 GRM3 FOXF1 RASGRP1 PTPRS CD83 SLC2A1 SERPINE1 FOS NR2F2 LSP1 RIF1 NFKB2 GALR1 CD5 CTSH DUSP10 CA14 ZAP70 APOC1 CD3G TBX20 FOSL2 TP53INP1 ANXA13 ANKRD44 HSD11B1 EGFL7 PIK3R5 ANGPTL2 CACNA2D3 SLC7A7 SEPTIN4 STAT4 APOE ADGRB3 IGF2BP3 PARP8 FOLR3 IGF2 LRFN5 RGCC ADAM19 FAM163A S100A8 CXCL10 IL33R LCN2 ANGPTL4 SIGLEC10 CCL11 TAC3 CD27 NDST3 ZFP36L2 CDK14 DUSP4 SLC3A2 CTLA4 WNK1 TNRC6B SERPINB2 SLC22A3 SLC39A14 BCL11A SERPINF1 KHDRBS2 CRTAM TNFRSF13B RELB RBFOX1 SYT1 GXYLT2 ZBTB20 TNFAIP3 NR4A1 FBN1 IL1RN CLDN11 SEPTIN11 BATF3 C7 COL8A1 GJB2 INHBA ASCL2 REL BLK DOCK10 ARHGAP24 RHOBTB3 TSC22D1 CPNE5 TTC9 CREB5 MARCHF3 LDB2 VSIR LHX6 NDST4 COL9A1 PAX5 PCSK1 CNTN5 ST6GALNAC5 SORCS3 PMAIP1 OLFM4 ALDH1A1 DNAJB1 PDE7B RGS2 ACTB IGFBP3 REG3A CMKLR1 PLA2G2A C1QB RPS26 GPX3 PDE4D SORCS1 TUBB6 LAIR2 EPB41 EXPH5 CSMD3 VCAM1 THSD7A LAPTM5 DOCK2 G0S2 MT1H RPS29 C11orf96 MECOM RASGEF1B ITGB8 HOPX DDIT4L ENC1 IGFBP5 PLXNC1 NEGR1 DDR2 PRKCA NXPH2 CD8B MYL9 GFOD1 MEI1 ALCAM PCDHGA2 PFN1 ADAMTS6 TNFRSF25 MEIS2 ERBB3 IRAG2 GJA4 GSTA3 DSCAML1 MCAM NRP1 HAVCR2 PLB1 IL2RB RETNLB EPHA7 THBS1 CEBPA CNTN4 RASD1 STK17B TMEM176B FKBP5 BHLHE41 DKK2 GALNT17 EBF1 HTRA1 CD34 KIT HP CMTM5 NICOL1 CARTPT SYTL3 RUNX1 RHOH RPLP0 LDLRAD4 PTCHD4 CLDN7 OTX2 TNIP3 PVALB EPSTI1 TNIK SUCLG2 CRHR1 RPS10 P3H2 HPSE2 TNFRSF1B FMN1 ZNF536 ANPEP EXT1 PTPRE CYP4F3 F13A1 PCOLCE2 HHEX CIT TSPAN4 SLC25A37 MLLT3 CX3CR1 SH3BGR TENM2 NR3C2 ANO1 TRPC3 MPPED1 GADD45G MDM2 PENK KLHDC8A ACP5 SLC7A5 NCAM1 BMP2K BCL2A1 ITK CPED1 NUAK1 BTG1 CACNB2 MT1G ETS2 SIX3 RASA3 IPCEF1 CLEC9A PCDHGA6 ELOB CSRP3 NPAS3 CD8A FRZB PCDHGB1 FCRL6 TP53I11 CCR9 FYN GRIA2 RNASE1 PCDH9 QKI IL21R ARID5B TLE4 IKZF2 WASF1 RIPOR2 LUM ZNF503 DCN HBB NXPH1 PYHIN1 XCL2 MAP3K8 MDM4 PARM1 CCDC71L RERE ZNF804A SERPING1 IRF4 CD40 SLC39A8 KCTD16 CUX2 C5AR1

Column: 40001_2025_2752_MOESM2_ESM.xlsx-S10-SYMBOL
Genes (966): SIK3 SFRP2 PARM1 GUCY1A2 CRTAM NFKBID PASK IKZF3 IFIT3 RIPOR2 RCSD1 PBX3 DAB1 H1-0 TIMP3 ANKRD55 IRX2 CSF2RB FKBP1A PCDHGA4 MLLT3 SSBP2 CSRP3 CCND3 BIRC3 RIMS1 GPR183 RAB17 PSTPIP2 C1QB H1-5 ZNF503 NFKB2 HBEGF PDE4C ADAMTS6 IFITM2 SH2D1B MSR1 RPS26 EFNA5 PMP22 AFF3 NTRK2 IL2 TRPS1 IL18R1 CSGALNACT1 CD22 CCR9 LCN2 ADAM19 SCGB3A1 MAFB NRXN1 LYPD2 NBL1 ZIC1 SNCA IL32 ITGA1 TNFAIP8 TOX2 CARTPT POSTN CLDN7 PRG4 PTGS2 HS6ST3 ESCO2 RTKN2 NTM CLEC9A HSPA6 DPYSL2 IPCEF1 VEGFA RERE FAM163A STMN1 CCR1 PCOLCE2 COL1A1 PCDHGA2 NR3C2 SPAG6 SPARC GNG4 CXCL10 SERPINE2 LPL CA1 SLC22A3 ADARB2 SLC7A2 H2AC6 ASS1 RUNX3 GDPD3 MAF MAGI2 GJA4 EPB41 NICOL1 G0S2 PCDH7 MYL9 SELENBP1 DDIT4 ANPEP KCNK2 NR3C1 NRP2 NXPH2 NTRK3 FNDC1 GZMK ACTB PDE4B TSPAN8 LHX9 NMNAT2 DUSP4 TUBB6 ELOB CTSW GATA3 TMEM163 GRM8 AKAP12 CYP2F1 SORCS1 ADRA1A SEMA6D RNF220 CCND2 LMO2 ANGPT1 DCN MICOS13 TNIK CRACD RNASET2 IL2RA CKB PLXNC1 SLA MEI1 ICA1 CDH23 CD2 SGCZ PRICKLE2 HAVCR2 RFC1 PCDHGA1 ASCL2 FRZB PHGDH FURIN ID1 TCIM ITPR1 ZNF804A FLI1 CXXC5 CRHR1 SLC7A5 NRGN MEIS1 TMEM176A GNAS CMKLR1 MT3 DDR2 EDNRB ERBB3 HPSE2 SVIL NDRG1 PCDHGA5 NGFR TNFRSF1B ERBIN ANKRD44 SLC44A1 PPP2R2B ADGRL3 CD34 FCGR3A THBS1 CD28 MEIS2 HBB ID3 SIX1 SUCLG2 SLC25A37 VNN1 PLLP CCR7 ADGRB3 NPR3 HSD11B1 PCDHGA8 PCDHGB1 MAP3K8 PLCL1 CDH11 FYB1 IGF2 RPS10 DUSP5 MSI2 ADAMTSL1 LMNA MDM2 NEGR1 CD248 PCDHGA3 SPATS2L DPP4 USP10 KANSL1 NDST3 PDE4D SULF2 FCRL2 OASL EGR1 BACH2 HIC1 MT1H DUSP6 CD3D ANXA1 SLC3A2 RUNX2 PTCHD4 CDK14 CCDC88A GJB2 ANGPTL2 PLTP EFNA1 TMEM54 CHST1 ZBTB16 NR2F1 PLCE1 IL6 EPHA7 TCL1B CYGB CD3E ENTPD1 BATF JUN GAD1 PLA2G2A TNFRSF25 TAC1 QKI GRIA2 CD6 GPM6A PVALB GNB1 NFKBIZ BLK TTC9 IKZF1 B4GALT1 PLEKHA1 KRAS PIK3R5 ZFHX4 CDH8 IL4R ELF3 PPARG C5AR1 ENOX1 ITPKB TENM2 IGFBP5 HMOX1 LIMD2 PTPRD GNG2 SLC39A8 MAL DCLK1 KLF2 SH3BGR S100A8 LMO4 CD36 SLC16A3 GDNF KCNN4 RIT2 NR4A2 CD83 ENC1 IGLL1 FNDC4 WASF1 CCR6 APOD CDCA7 PTGIS ADORA2A ATXN1 STK17B SKIL GLIS3 IGFBP3 ACTG1 RBFOX1 SKAP1 ZAP70 TCF19 IVNS1ABP LAMA4 BCL11B PDGFRB ISM1 PLEK EOMES NKAIN3 P3H2 INPP4B CLU PDLIM3 XCL1 PTPRS H2AZ1 HECW2 NFKB1 SLC6A13 C11orf87 TRPC3 PCDHGC3 ZFHX3 NRCAM KLF10 RGS1 RNASE1 HSP90AB1 CUX2 ITGAM PCSK1 PCDHGB2 CD38 CD8A IRF8 KCNQ3 REL IL1R2 SOCS2 NFIA PLB1 ETS1 FCRLA TCF7L2 CNTN5 LINGO2 H1-2 IL33R MEF2C C7 PNISR KCNT2 IL7R CX3CR1 MPPED1 GRIN2B ACP5 FCRL5 CXCL14 BMP2K SYNPR IGFBP6 DTL PCDHGA9 BHLHE40 CD180 SLC12A2 ADK FAM107B ABCB4 RETNLB SYNPO2 FN1 CD247 GSTA3 CCL19 CD70 SGCD DOCK2 CD44 EYA2 TNC THSD7A ANK3 PSAT1 ROBO1 GAPDH MDM4 BHLHE41 ITGB8 PRKCH COL6A3 APOC1 RSPO3 DAPP1 LRRTM3 TPGS1 NFKBIA ATP10B CXCL6 RTN1 IER5 IGFBP2 LAG3 NDST4 CLEC1A SLIT2 TBX20 ALOX5 PDE7B CCN4 PCDHGA6 OPCML GFI1B EGR3 LHX6 THBD CELF2 PTN VCAN LSP1 BTG1 DMBT1 GEM NFIB CDH13 PTPN22 ANGPTL4 RCAN1 SYT1 PAX5 GRM5 LUM HPGD ATP1A2 CSMD3 IL1RN LAPTM5 PCDHGB7 TENT5C CALY FHOD3 RASGEF1B RPRM IL1R1 CSF1 SPHKAP ITLN1 CXCR5 ASAP1 GALNT17 ANO1 CISH PPFIA2 PYHIN1 LYN DDIT4L PDE1A ACTN2 SIGLEC10 HILPDA TIGIT RASGRP1 RPLP0 PLCL2 NAP1L1 ETV6 AHI1 TNRC6B GSDME CYTL1 DCC BCL2A1 ACKR5 PRKCA CD5 RPS29 GPR65 UNC5C PKHD1L1 SOX6 FABP1 GPX3 TGFB3 PIP4K2A XCL2 RTN4 HSPH1 PBX1 CD86 GLUL MAFF TMEFF2 BATF3 TRAT1 ASIC2 IL21R RELB MDK GFPT2 SERPINB2 SOD2 SLC8A1 RPL28 KCTD16 IGFBP7 GABRB1 CD47 TLR10 STAT3 NR4A3 VCAM1 SMPDL3B NR4A1 PALMD SEMA3C TSC22D1 TBL1XR1 SWAP70 EGFL7 SLC24A2 GUCY1A1 EBF1 HIVEP3 CREB5 SERPINF1 DNASE1L3 H2BC21 STAB2 THEMIS PCDHGB4 MS4A1 RPS14 RASD1 TSHZ2 CAMK4 TLL1 ETS2 NCAM1 CYFIP2 TPD52L1 FRMD6 ARHGAP24 S100A10 FMN1 HOPX MECOM BCL6 GLI3 HNRNPL MACF1 MICAL2 PRDM1 FOSL2 OTX2 PARP8 ZFP36L2 IRX3 INHBA FAM13A MCL1 SLAMF7 SHANK3 DKK2 HBG2 PROCR FOXP1 HTRA1 BCL7A CYP3A5 LGMN TMEM176B CCL11 TAFA2 TNIP3 KEL ID4 CIT NRG1 CYTIP SHISA9 LPP SLC2A1 ADTRP ADCY2 TCF4 NTN1 KLRC1 ITK CADM1 DSCAML1 STAT4 NUP214 CYBA COL8A1 JAK1 GRID2 CTSH GADD45G RASA3 PCSK6 PERP CYP4F3 SERPINH1 CADM2 WNK1 ARID5B KHDRBS2 CXCL12 SMPD3 FOLR3 SPOCK3 FOXF1 NMNAT3 ALDH1A1 C1orf56 PCDHGA11 TIAM1 ZFP36L1 CACNB2 SATB1 PCDHGB6 ELAVL2 TGM2 VAV3 COL5A2 CD8B CCK RABGAP1L FCGR2B PGF BAG3 LPAR1 TRIM14 NDNF CD3G H1-1 IRAG2 ZBTB32 DLGAP2 CCDC71L PRKCB RHOBTB3 CH25H CD72 ARID5A NTNG1 CHPF GFOD1 NDUFB8 RBP7 IL6R FTH1 DOCK5 HNRNPH1 CA2 CD84 BASP1 TREM1 SATB2 RBMS1 DUSP2 MGLL PFN1 CPM ANKS1B CAMK1D GMPR CCR2 TBC1D4 IL4I1 TP53I11 GALR1 FRMD4B TNFSF11 ZBTB20 FAM162B FOXO1 CDH10 MFSD2A MAML3 KCNG4 ICOS NSG2 EPSTI1 HDAC9 CFTR TNFSF10 HK2 PPP1R14A SPTB LY86 ANP32B KIT INSR CLIC6 KRTCAP2 IL33 PTPRM RORA DOCK10 PF4V1 MYO1G GSN ACSM3 WIPF3 NFKBIB RHOH GNG11 SERPING1 GABRA6 REG3A IRF1 IKZF2 FOXP2 PCDHGA10 H4C3 COL1A2 IGF2BP3 AKR1B1 CCL3 LDB2 CSTA RPL41 CD27 TXK RND3 ATP8A1 MMP9 CDA PLAUR CPNE5 BBC3 MMP16 OLFM4 RGS12 CYP1B1 CSRP2 SDK1 FBN2 CHRM2 VSNL1 NPAS3 OXR1 ROBO2 IRX5 CEBPA ERBB4 COL18A1 FKBP5 PTMS SPIB SYTL3 SAMD3 HIVEP2 FBN1 TMTC2 COL2A1 SLC7A7 IQGAP2 MYH11 CSF2 GXYLT2 DNAJB1 MPPED2 HLX NR2F2 CD40 EXPH5 MAPT FYN HAS2 PARP14 EEF1A1 GAS6 LGALS3 NFIX TAF10 PHACTR1 IFIT1B HIPK1 CXCL9 HBQ1 CMTM5 JAML TSPAN4 TGFBR2 SORCS3 ARHGAP15 CPED1 PMAIP1 TM4SF18 RGS2 PTPRE BCL2 IL2RB HRK ELAPOR1 AQP9 KITLG TOX NCAM2 NT5E ST6GALNAC5 F13A1 H1-3 BCL11A CLDN11 TLE4 COL15A1 HHEX RPS8 GRM3 CDK6 MACROD2 S1PR5 CACNA1C PCDHGA7 HP THBS4 ALCAM LDLRAD4 ZMAT4 ST8SIA4 ELAVL4 EXT1 GATA2 OTOGL NKD1 SRGAP1 PREX1 CD200 ZSWIM6 GRIK3 JAG1 TNFRSF13B AP3M2 TRAF1 SIX3 NXPH1 CDKN2A UBASH3B LRP1B POU6F2 GPC6 MAN1A1 LBH ANXA13 PPP1R16B PCDH9 KCNQ5 ARPP21 MAZ CNTN4 COL14A1 FCRL1 PCDHGB3 TNFAIP3 CDC6 ZNF536 EHD3 NSG1 PDE8B LTC4S COL9A1 H1-10 APOE RGCC FCRL6 RIPK2 IL23R PLXDC2 LRRC7 VIM PFKFB3 SOCS1 NRP1 RUNX1 RIF1 LSAMP NUPR1 TCN2 MYO16 BDNF S100A11 HDC DUSP10 BTG2 IRF4 SERPINE1 LRFN5 LEF1 UPB1 GASK1B C16orf89 HSD11B2 VSIR PCSK7 PHOSPHO1 MT1G KLHDC8A FOS MCAM NIBAN1 LAMB1 TMEM51 TPT1 NUAK1 LYVE1 CD79B CCL21 NRXN3 TENM3 PENK CTLA4 TP53INP1 PPP3CA CACNA2D3 FCGBP CA14 PKIB MYOM2 SLC39A14 EYA1 LGR5 ZEB2 BANK1 PTPRC PAX6 IER2 DHRS9 RRAD LAIR2 EGR2 FBXO5 RPL15 ZNF521 PSMA1 SPTBN1 C11orf96 TAC3 NDRG2 PCDHGA12 KLF6
